Paper: PMC9322981
Gene lists read by software from the paper's tables and supplementary files (Rummagene). Names were converted to human gene symbols, whatever the organism studied; row order is not kept.

Column: genes-13-01225.nxml--Unnamed_0
Caption: patients. Furthermore, the increased expression of 54 genes was confirmed in TCGA database analyses (**Table 1**)  Candidate target genes regulated by miR-30-5pFXR1PFN2DDIT4FOXD1MINPP1PAWRHMGB3FZD2RTN4RCTHRC1HOXB8SYNGR3CDH13SPASTTBL1XR1TRIM9CBX2ABL2SLC7A11RNF217GTDC1ERC2HOXD11NAV1SOX4SSH1EPHB2MFHAS1EPB41L4BDOC2AFLVCR1FGD6ATP2B1MYO5ALOXIRX4GPR161GCLCADAM12INPP4AJAKMIP2RHEBL1E2F7CAMK2N2MEX3BGRB10DPY19L1CHST2DCUN1D1CNGB3RASGEF1ALRRC8DCHST1DNAH17
Genes (9): PAWR DDIT4 PFN2 FZD2 FOXD1 RTN4R MINPP1 HMGB3 FXR1
